Source: Rummagene, which extracts columns of genes from supplementary tables. Genes are given as human symbols even where the study used another organism, and not in the table's order.

Genes (10): ATP5PF, F10, F11, F12, F2, F3, F5, F7, F8, F9
Column: pharmaceutics-14-01640.nxml--Run
Caption: The pH values of all the formulations in **Table 11**  pH of the 15 formulations of the nanoemulsionF9F10F11F12F13F14F15

Genes (6): ATP5PF, F2, F3, F5, F7, F8
Column: pharmaceutics-14-01640.nxml--F_Code
Caption: The pH values of all the formulations in **Table 11**  pH of the 15 formulations of the nanoemulsionF9F10F11F12F13F14F15

Paper: PMC9416493
